Paper: PMC9925384
Gene lists read by software from the paper's tables and supplementary files (Rummagene). Names were converted to human gene symbols, whatever the organism studied; row order is not kept.

Column: 41588_2022_1296_MOESM4_ESM.xlsx-1_structural_variants-Unnamed_10; 41588_2022_1296_MOESM4_ESM.xlsx-1_structural_variants-Unnamed_11
Caption: In total, we identified 787,**1**  Supplementary Tables 1–7
Genes (9): PLEKHH1 PI4KB OSBPL10 PTPRJ ALMS1 TRMT61B EID2 SLC44A5 ANO3

Column: 41588_2022_1296_MOESM4_ESM.xlsx-1_structural_variants-Unnamed_19; 41588_2022_1296_MOESM4_ESM.xlsx-1_structural_variants-Unnamed_20
Caption: In total, we identified 787,**1**  Supplementary Tables 1–7
Genes (9): KCNJ10 ANK3 IGF2BP2 WDR86 SPTBN4 TASP1 ATXN1 COG5 ARHGAP15

Column: 41588_2022_1296_MOESM4_ESM.xlsx-3_drivers-Unnamed_1
Caption: In total, we identified 787,**1**  Supplementary Tables 1–7
Genes (10): ERBB2 ACVR2A KDM6A KMT2D FAT1 FBXW7 PIK3CA ZFHX3 RB1 CCNF
